Paper: PMC7922977
Source: Rummagene, which extracts columns of genes from supplementary tables. Genes are given as human symbols even where the study used another organism, and not in the table's order.

Column: ijms-22-02064.nxml--iPSCs
Caption: CMYC, and ubiquitin-related protein turnover (COPS5, CAND1, CUL1, CUL3, UBC, UBD) (Figure 3 and **Table 4**)  Key nodes with degree > 100 and betweenness > 10,000UBCCUL3SUMO2KIAA0101HNF4AELAVL1APPFN1COPS5CAND1SIRT7ESR1YWHAZCDK2ITGA4CUL1GRB2MYCSUMO1IKBKEVCPUBDCUL2TRAF6CUL5HSP90AB1VHLYWHAQUBL4HDAC1IKBKGEEF1A1TP53HSPA8YWHAGSIRT1AKT1HDAC2SMAD3HSPA4PXNCRKHNRNPA1JUNPIK3R1NCK1UBE2IVIMSTAT1POLR2APPP1CA
Genes (27): APP, CAND1, CDK2, COPS5, CUL1, CUL3, ELAVL1, EP300, ESR1, FN1, GRB2, HDAC1, HNF4A, HSP90AB1, IKBKE, ITGA4, MYC, PCLAF, SIRT1, SIRT7, SUMO1, SUMO2, TRAF6, UBC, UBD, VCP, YWHAZ

Column: ijms-22-02064.nxml--MSCs
Genes (36): APP, CAND1, CDK2, COPS5, CRK, CUL1, CUL2, CUL3, EEF1A1, ELAVL1, ESR1, FN1, GRB2, HDAC1, HDAC2, HNF4A, HSP90AB1, HSPA8, IKBKE, IKBKG, ITGA4, MYC, NCK1, PCLAF, PIK3R1, SHC1, SIRT7, SMAD3, SUMO1, SUMO2, TRAF6, UBD, VCP, YWHAG, YWHAQ, YWHAZ

Column: ijms-22-02064.nxml--Muse_Cells
Genes (33): AKT1, APP, CAND1, CDK2, COPS5, CUL1, CUL2, CUL3, EEF1A1, EGFR, ELAVL1, ESR1, FN1, GRB2, HNF4A, HSP90AB1, HSPA8, IKBKE, ITGA4, MYC, NFKB1, PCLAF, PSMA3, SIRT7, SUMO1, SUMO2, UBC, UBD, VCAM1, VCP, YWHAG, YWHAQ, YWHAZ

Column: ijms-22-02064.nxml--Non-Muse_Cells
Genes (51): AKT1, APP, CAND1, CDK2, COPS5, CRK, CUL1, CUL2, CUL3, CUL5, EEF1A1, ELAVL1, ESR1, FN1, GRB2, HDAC1, HDAC2, HNF4A, HNRNPA1, HSP90AB1, HSPA4, HSPA8, IKBKE, IKBKG, ITGA4, JUN, MYC, NCK1, PCLAF, PIK3R1, POLR2A, PPP1CA, PXN, SIRT1, SIRT7, SMAD3, STAT1, SUMO1, SUMO2, TP53, TRAF6, UBC, UBD, UBE2I, UBL4A, VCP, VHL, VIM, YWHAG, YWHAQ, YWHAZ
